Paper: PMC7735754 (part 4 of 5)
Gene lists read by software from the paper's tables and supplementary files (Rummagene). Names were converted to human gene symbols, whatever the organism studied; row order is not kept.

Column: elife-55500-supp1.xlsx-DE_6HPI-hgnc_symbol
Genes (2266): A4GALT, ABCA10, ABCA12, ABCA9, ABCG1, ABHD17B, ABI3BP, ABLIM2, ABTB2, ACAP1, ACAT2, ACBD6, ACBD7, ACHE, ACKR4, ACOT6, ACSM1, ACSS2, ACTA1, ACTC1, ACVR1, ACVR1B, ACVR1C, ADAM12, ADAM32, ADAM8, ADAMTS16, ADAR, ADAT3, ADCY10, ADCY5, ADGRE1, ADGRF4, ADGRG2, ADGRG3, ADM5, ADNP2, ADORA1, ADORA2A, ADRA2A, ADRB1, AEBP2, AEN, AFAP1, AGAP2, AGER, AGFG2, AGO4, AGR2, AGT, AHDC1, AHR, AHRR, AK7, AKAP3, AKAP5, AKIRIN1, AKNA, AKR1B15, ALB, ALDH1L2, ALDH8A1, ALG14, ALG5, ALKBH4, ALKBH6, ALLC, ALOXE3, ALPP, ALX1, AMER1, AMHR2, AMIGO1, AMY2B, ANAPC15, ANK2, ANKDD1B, ANKHD1, ANKRD1, ANKRD18A, ANKRD2, ANKRD22, ANKRD31, ANKRD37, ANKRD50, ANKS1B, ANKS4B, ANXA10, ANXA2R, AOC2, AOC3, AOX1, APC2, APLNR, APLP1, APOBEC3F, APOBEC3G, APOC1, APOD, APOE, APOL1, APOL2, APOL3, APOL6, APOM, AQP6, ARF6, ARHGAP11A, ARHGAP18, ARHGAP22, ARHGAP27, ARHGAP29, ARHGAP30, ARHGAP42, ARHGAP9, ARHGDIG, ARHGEF2, ARHGEF28, ARHGEF6, ARID3B, ARID3C, ARID5B, ARL4A, ARL6IP4, ARL8A, ARL9, ARNT, ARRB1, ART5, ARVCF, ASAP3, ASB5, ASB6, ASCL5, ASGR1, ASGR2, ASIC2, ASIC4, ASNS, ASPRV1, ASS1, ASTE1, ATF7-NPFF, ATG16L2, ATOH7, ATOH8, ATP10A, ATP10D, ATP2A1, ATP5ME, ATP6V0A4, ATP6V0B, ATRAID, ATXN2, AUNIP, AURKC, AVIL, AVPI1, AZU1, B2M, B3GALT5, B3GALT9, B3GNT6, B4GALNT2, B4GALT1, BACC1, BACH1, BAG3, BAHD1, BATF2, BBS12, BCAR1, BCAR3, BCAT1, BCDIN3D, BCHE, BCL2L1, BCL2L10, BCL9, BCL9L, BCORL1, BDKRB1, BDKRB2, BDNF, BEND6, BEST2, BIK, BLOC1S3, BMF, BMP2, BMP4, BMPR1B, BNIPL, BORCS6, BRD10, BRF1, BRF2, BRINP2, BRSK1, BRSK2, BSCL2, BSG, BST1, BST2, BTBD16, BTC, BTG1, BTK, BTN3A1, BTN3A3, BUD13, C11orf86, C11orf96, C14orf132, C19orf18, C19orf33, C19orf47, C1GALT1C1L, C1QTNF2, C1R, C1S, C1orf162, C1orf226, C1orf53, C1orf74, C2, C20orf204, C2CD4C, C2orf66, C3, C3orf80, C4B, C5AR1, C5AR2, C6orf132, C6orf47, C6orf52, C8G, C8orf58, CA9, CABCOCO1, CACNA1I, CACNB3, CACNG8, CADM1, CALB2, CALCR, CALCRL, CALHM5, CALU, CAMK2A, CAMKV, CAND2, CAPN12, CAPN8, CARD10, CARMIL2, CARS1, CASKIN2, CASP1, CASS4, CASTOR1, CATSPERB, CAVIN2, CBARP, CBFA2T3, CBS, CCBE1, CCDC102B, CCDC116, CCDC12, CCDC121, CCDC146, CCDC174, CCDC183, CCDC184, CCDC200, CCDC28B, CCDC38, CCDC62, CCDC71, CCDC74B, CCDC87, CCDC9B, CCK, CCL2, CCL26, CCL28, CCN5, CCNA1, CCNB3, CCNE1, CCNE2, CCNG2, CCNJL, CCNP, CCT6B, CD101, CD14, CD200R1, CD274, CD300A, CD300LG, CD320, CD38, CD4, CD68, CD7, CD79A, CDC42EP2, CDC42EP4, CDCA2, CDCA4, CDCA7, CDH11, CDH16, CDHR5, CDK12, CDK5R1, CDK9, CDKN2AIP, CDYL2, CEACAM1, CEACAM5, CEACAM6, CEBPA, CEBPB, CECR2, CEL, CELF5, CENPC, CENPI, CENPL, CEP131, CEP68, CEP85L, CERS4, CETP, CFAP141, CFAP184, CFAP221, CFAP251, CFAP65, CFAP90, CFB, CFI, CFP, CGNL1, CHD5, CHD7, CHDH, CHGA, CHIC2, CHID1, CHRDL2, CHRNA10, CHRNB2, CHST1, CHST15, CIART, CIB4, CILP, CILP2, CIMAP1B, CITED1, CITED4, CLCF1, CLCN1, CLDN6, CLDN7, CLDND2, CLEC11A, CLEC4E, CLIC2, CLIP2, CLK3, CMPK2, CMTM2, CMYA5, CNGB1, CNIH2, CNKSR1, CNKSR2, CNKSR3, CNTF, COA7, COIL, COL11A2, COL12A1, COL17A1, COL20A1, COL2A1, COL5A3, COL6A3, COL9A3, COLGALT2, COQ2, COQ3, CORIN, COX19, COX6A1, COXFA4L2, COXFA4L3, CPA4, CPEB4, CPLX1, CPLX4, CPM, CPNE9, CPTP, CRABP2, CRACD, CRCP, CREBZF, CREG1, CREM, CRISPLD1, CRISPLD2, CRLF1, CRMP1, CRTAC1, CRY2, CRYBB2, CRYBB3, CRYBG1, CRYBG2, CRYGS, CSAG1, CSF1, CSF3, CSPG5, CSRNP3, CST3, CSTA, CSTF1, CSTF2T, CTC1, CTCFL, CTDP1, CTDSPL, CTRC, CTSB, CTSH, CTSL, CTSO, CTSV, CTSW, CTTNBP2NL, CUX2, CX3CR1, CXCL10, CXCR4, CXXC5, CYP19A1, CYP1A1, CYP1B1, CYP26A1, CYP26C1, CYP27A1, CYP2C8, CYP2J2, CYP51A1, CYS1, CYTH2, DAAM1, DACT2, DACT3, DAD1, DAPK3, DBP, DCAF4, DCAF4L1, DCC, DCHS1, DCHS2, DCP1B, DDIT4L, DDN, DDOST, DDR2, DDX20, DDX28, DDX47, DDX60, DDX60L, DEF6, DEFB1, DEPDC5, DEPP1, DGAT2, DGKI, DHRS2, DHRS9, DHX58, DIRAS3, DISC1, DIXDC1, DKK1, DKKL1, DLG4, DLL1, DLL4, DLX1, DMBX1, DMRTA1, DNAH17, DNAJA1, DNAJB13, DNAJB5, DNAJC10, DNAJC15, DNAJC25, DNMBP, DOC2B, DOK3, DOK7, DPEP1, DPYSL5, DQX1, DRC1, DRC5, DRC7, DTD2, DTL, DTX2, DTX3L, DUOX2, DUSP10, DUSP11, DUSP18, DUSP2, DUSP4, DUSP5, DUSP6, DUSP8, DVL2, DYRK1A, DYRK1B, DYRK2, DYRK3, DZIP1L, DZIP3, E2F2, ECM1, EDARADD, EDN1, EED, EEPD1, EFCAB10, EFCAB12, EFEMP1, EFNA2, EFNB2, EGFL8, EGLN1, EGLN2, EGLN3, EGR1, EIF1AD, EIF2AK2, EIF4EBP1, ELAVL2, ELAVL3, ELF2, ELF4, ELL, ELL2, ELOVL3, EMC7, EMILIN2, ENDOU, ENG, ENKUR, ENOX1, ENPP1, ENTPD8, EOGT, EOMES, EPGN, EPHB3, EPHX4, EPN2, EPN3, EPOR, EPRS1, EPSTI1, ERAP2, ERAS, ERCC2, EREG, ERICH4, ERICH6, ERMAP, ERRFI1, ERV3-1, ESAM, ESPNL, ESS2, ETAA1, ETV4, ETV7, EVA1C, EVPL, EXO1, EXO5, EXOC3L1, F13B, F2, F2R, F2RL2, FABP6, FADD, FAIM2, FAM110A, FAM110B, FAM124A, FAM131A, FAM161B, FAM177B, FAM180B, FAM184B, FAM185A, FAM193A, FAM194C, FAM209A, FAM209B, FAM222B, FAM229B, FAM241B, FAM43A, FAM43B, FAM53C, FAM89A, FAM90A1, FAP, FAS, FASN, FAT3, FAXDC2, FBLL1, FBLN2, FBLN5, FBXL12, FBXL18, FBXL22, FBXO27, FBXO33, FBXO34, FBXO42, FBXO43, FBXO46, FBXO6, FBXW10, FBXW10B, FCER1G, FDFT1, FEM1A, FERMT3, FES, FGA, FGB, FGD4, FGD5, FGF18, FGF7, FGFBP1, FGG, FHDC1, FHL3, FIGN, FILIP1, FILIP1L, FITM1, FKBPL, FLACC1, FLRT1, FMNL3, FMO5, FNDC3B, FNDC7, FOSB, FOSL2, FOXA3, FOXC2, FOXD2, FOXD4, FOXD4L1, FOXE1, FOXJ1, FOXO1, FOXO3B, FOXQ1, FOXS1, FRAT1, FRAT2, FRMD3, FRMD4B, FRMD5, FRZB, FSBP, FSCN3, FSIP1, FSTL1, FUCA2, FUS, FUT4, FUT7, FXYD2, FYN, FZD8, FZD9, FZR1, G6PC3, GAB2, GABRA3, GABRA5, GABRR2, GAD1, GAL, GALC, GALNT2, GALNT3, GALNTL6, GARIN1A, GAS1, GAST, GATA3, GATA5, GBP1, GBP3, GBX2, GCC1, GCG, GCM1, GCNA, GCNT4, GDF9, GDPD2, GEMIN4, GFRA2, GGH, GGN, GGT5, GHRL, GID4, GIGYF2, GIMAP2, GIMAP8, GIN1, GIPC3, GIPR, GJC1, GJC2, GJD4, GLB1L2, GLI2, GLIPR1, GLIPR1L2, GLIS2, GLT8D2, GLUL, GMEB2, GMIP, GMPR, GNB3, GNE, GNG5B, GNLY, GNRH2, GOLGA8M, GOLGA8O, GOLGA8R, GPANK1, GPATCH11, GPATCH2L, GPBAR1, GPD1, GPR132, GPR143, GPR153, GPR156, GPR157, GPR162, GPR180, GPR19, GPR27, GPR63, GPR68, GPR75, GPR83, GPRC5A, GPRIN1, GPT, GPX1, GPX8, GRAMD2A, GRB7, GREM1, GRHL3, GRIN2C, GRK7, GRM2, GSDMC, GSTO2, GUCY2C, GYS2, H2AC20, H2AC21, H2AJ, H4C16, HABP2, HACD1, HAGHL, HAL, HAPLN3, HAPSTR1, HARBI1, HAS3, HASPIN, HAUS3, HAUS7, HAX1, HCAR2, HCFC2, HCLS1, HDAC11, HDGFL2, HDIP1, HECA, HECW2, HELQ, HELZ2, HERC5, HERC6, HES1, HES4, HEXA, HEXIM2, HEY1, HEYL, HFE, HFM1, HHEX, HHLA2, HIC2, HILPDA, HIPK4, HK2, HLA-B, HLA-C, HLA-DOB, HLA-E, HLA-F, HLF, HLX, HMGCR, HMGCS1, HNMT, HNRNPLL, HOXA13, HOXA2, HOXA9, HOXB2, HOXB4, HOXB7, HOXC13, HOXD10, HOXD3, HOXD9, HPN, HPS6, HPX, HRG, HRH4, HRK, HROB, HSD17B3, HSD17B7, HSH2D, HSPA12B, HSPA13, HSPA1A, HSPA1B, HSPA1L, HSPA6, HSPB6, HTR1D, HTR2B, HTRA3, HUNK, HVCN1, HYLS1, IBA57, ICAM1, ICAM4, ID3, IDI1, IDO1, IFFO1, IFI16, IFI27, IFI35, IFI44, IFI44L, IFI6, IFIH1, IFIT1, IFIT2, IFIT3, IFIT5, IFITM1, IFITM10, IFITM2, IFITM3, IFNA5, IFNL1, IFNL2, IFNL3, IGDCC3, IGFBP6, IGFBP7, IGFL1, IGFL4, IGHMBP2, IGIP, IGLL1, IGSF1, IKZF4, IL13, IL15RA, IL16, IL17D, IL17RE, IL18RAP, IL1A, IL1RAP, IL20RB, IL21R, IL2RB, IL36R, IL4, IL4I1, IL5, IL6, IMPG2, INAVA, INHBE, INKA2, INPP5D, INSL4, INSYN2A, INTS5, INTS6, IPPK, IQCN, IRAK1BP1, IRAK2, IRF1, IRF2BP2, IRF4, IRF6, IRF7, IRF8, IRF9, IRS1, ISG15, ISG20, ISG20L2, ISL2, ITGA7, ITGA9, ITGAM, ITGB1, ITGB1BP2, ITGB4, ITGB7, JADE1, JAZF1, JMJD4, JPH2, JUND, JUP, KANK1, KANSL1, KAT7, KATNBL1, KBTBD11, KBTBD7, KCNAB3, KCND1, KCNE3, KCNF1, KCNH2, KCNJ11, KCNJ2, KCNK13, KCNK15, KCNK5, KCNQ3, KCNRG, KCTD11, KCTD19, KCTD7, KDELR2, KDM4B, KDM4D, KIAA1217, KIAA1586, KIF13B, KIF18A, KIF1A, KIF26A, KIF5A, KISS1, KLF12, KLF17, KLF2, KLF3, KLF5, KLF6, KLF9, KLHDC7B, KLHDC8B, KLHL21, KLHL23, KLHL24, KLHL25, KLHL26, KLHL9, KLK10, KLK14, KLKB1, KMO, KMT2A, KMT5C, KPNA5, KPNA7, KRABD3, KRAS, KRT27, KRT28, KRT3, KRT76, KRT79, KRT86, KTI12, L1CAM, LAG3, LAMB4, LAMP3, LAP3, LAPTM4A, LASP1NB, LAT2, LBP, LCMT2, LCP1, LCT, LDB3, LDHC, LDHD, LEFTY1, LEKR1, LENG1, LFNG, LGALS3BP, LGALS4, LGALS9, LHX3, LHX4, LHX6, LHX8, LHX9, LIAT1, LIF, LIN37, LINS1, LIPA, LIPG, LIPT2, LMAN2, LMBR1L, LMLN, LMO2, LNP1, LNX2, LOC400499, LOXL2, LPIN2, LRATD2, LRCH1, LRFN3, LRG1, LRIT3, LRP2, LRP2BP, LRRC15, LRRC3, LRRC32, LRRC36, LRRC37A2, LRRC39, LRRC66, LRRC73, LRRC75A, LRRC8E, LRRN3, LRRN4CL, LSMEM1, LSMEM2, LSS, LST1, LTA, LTK, LURAP1L, LUZP1, LVRN, LY6E, LY6G5C, LY6G6C, LY96, LYPD3, LYSMD1, LYSMD4, LYZ, MAF, MAFF, MAK, MAL2, MALT1, MAMDC4, MAML1, MAML3, MAMSTR, MAN1A1, MAP10, MAP1S, MAP2, MAP3K12, MAP3K3, MAP3K9, MAP4K2, MAPK7, MAPK8IP2, MARK4, MARS2, MASP2, MATN3, MATN4, MAVS, MB, MBD4, MBOAT4, MCF2L, MDK, MEAK7, MED17, MED7, MED9, MEF2D, MEIG1, MEIOC, MEPCE, MESP1, METRNL, METTL14, MEX3A, MGARP, MICU3, MIEF2, MIER2, MILR1, MINDY1, MINDY4, MIOX, MITF, MKRN2, MLKL, MLLT3, MLXIPL, MMACHC, MMD, MMP14, MMP25, MNT, MOBP, MOCS3, MORC2, MOXD1, MPDU1, MPP2, MPP4, MROH6, MRPL38, MRPS30, MRTFA, MSANTD1, MSANTD4, MSH4, MSL2, MSLN, MSMO1, MSS51, MSTN, MT-ATP6, MT-ATP8, MT-CO1, MT-CO2, MT-CO3, MT-CYB, MT-ND1, MT-ND2, MT-ND3, MT-ND4, MT-ND4L, MT-ND5, MT-ND6, MT1A, MT1F, MT1X, MT2A, MTDH, MTERF1, MTERF2, MTMR3, MTNR1A, MTTP, MUC12, MUC19, MVD, MVK, MX1, MX2, MXD1, MXRA8, MYB, MYBPHL, MYCL, MYD88, MYDGF, MYH11, MYH3, MYL12BP2, MYO15A, MYO1G, MYO7A, MYOZ3, MYRFL, MYT1, N4BP2L1, N4BP3, NAA40, NAA60, NAA80, NAB2, NAGS, NALCN, NANP, NAPA, NAPEPLD, NAT9, NCALD, NCCRP1, NCF1, NCF2, NCK1, NCKAP5, NCKAP5L, NCMAP, NCOA3, NCOA7, NDE1, NDUFB9, NDUFV2, NECAB2, NEDD9, NEFH, NEIL3, NET1, NEU3, NEURL1, NEURL1B, NFIL3, NFKBID, NGFR, NHLH1, NHLRC1, NIBAN1, NINJ2, NIPAL2, NKAIN4, NKD1, NKIRAS1, NLRC5, NMB, NMD3, NME1, NMI, NMU, NOD2, NOS2, NOSTRIN, NOTUM, NOVA2, NOXA1, NPAT, NPB, NPC1L1, NPHP3, NPNT, NPR1, NPR2, NPTX1, NR2F2, NR4A1, NR4A2, NR4A3, NR6A1, NRARP, NRIP1, NRP1, NRXN2, NSDHL, NT5C3A, NT5DC3, NTN1, NTN4, NTNG2, NUFIP2, NUPR1, NUTM2B, NUTM2D, NUTM2E, NXPH4, NYAP1, OAS1, OAS2, OAS3, OASL, OCIAD1, ODAD1, ODAPH, OGFR, OIT3, OPHN1, OR51E1, OSGIN1, OSGIN2, OSM, OSR1, OSR2, OTP, OTULIN, OTULINL, OVOL1, OVOL3, OXT, P2RY2, PABIR1, PACSIN1, PACSIN3, PAGE2, PAK3, PAK6, PALMD, PAN2, PANK4, PAOX, PAPPA2, PAQR9, PARP10, PARP12, PARP14, PARP15, PARP16, PARP9, PARS2, PAX2, PAX8, PAX9, PCDH17, PCDHA1, PCDHB11, PCDHB14, PCDHB4, PCDHB9, PCK2, PCSK1N, PCSK9, PDCD7, PDE2A, PDE6G, PDGFB, PDIA2, PDIA3, PDK4, PDP1, PDP2, PDZD2, PDZK1IP1, PEAK1, PELI3, PEX39, PF4, PFKFB1, PGAP3, PGBD4, PGC, PGF, PHETA1, PHF11, PHF13, PHF23, PHF3, PHGDH, PHKG1, PHLDA1, PHLDB1, PHOSPHO2, PHPT1, PHRF1, PI3, PI4K2A, PIAS1, PIGT, PIK3AP1, PIK3CD, PIK3IP1, PIM1, PIM3, PIP4P2, PIP5KL1, PKD1L2, PKDCC, PLA1A, PLA2G4C, PLAAT2, PLAAT4, PLAC1, PLAC8L1, PLAGL1, PLAGL2, PLB1, PLCL2, PLCXD2, PLD1, PLD6, PLEKHA2, PLEKHA4, PLEKHF1, PLEKHG2, PLEKHG3, PLEKHM3, PLEKHN1, PLEKHO1, PLEKHO2, PLEKHS1, PLK2, PLK3, PLPPR1, PLSCR1, PLSCR2, PMAIP1, PMEL, PML, PNCK, PNLDC1, PNPLA3, PNPT1, POC5, POGLUT3, POLE4, POLL, POLM, POLR1C, POPDC2, POU2F2, POU5F1, PPARGC1A, PPBP, PPEF2, PPFIA4, PPFIBP2, PPIB, PPIH, PPL, PPM1K, PPP1R12B, PPP1R13B, PPP1R13L, PPP1R14D, PPP1R15B, PPP1R16B, PPP1R1A, PPP1R27, PPP1R3B, PPP1R3C, PPP1R3D, PPP1R3G, PPP2R3A, PPP3CC, PRAC1, PRDM2, PRDX4, PRG4, PRICKLE1, PRICKLE2, PRICKLE3, PRKAA2, PRKCZ, PRKD2, PRLH, PRLR, PRMT2IP, PRNP, PROSER3, PROX1, PRPH, PRR12, PRR15L, PRR18, PRR29, PRR36, PRR5L, PSAP, PSAT1, PSG1, PSG4, PSKH1, PSMB8, PSMB9, PSME2, PSTPIP2, PTAFR, PTCH2, PTGDS, PTGER1, PTGER2, PTGS1, PTGS2, PTH1R, PTPN12, PTPN22, PTPRCAP, PTPRE, PTPRN, PTPRN2, PTX3, PWWP2A, PWWP2B, PXMP4, PYCR1, PYGM, R3HCC1L, RAB11FIP5, RAB17, RAB20, RAB25, RAB37, RAB39B, RAB3D, RABGGTB, RAC3, RAD9B, RADIL, RALGAPA2, RAP2B, RAPGEFL1, RAPH1, RAPSN, RARRES1, RASA3, RASAL1, RASGEF1A, RASGRP2, RASGRP3, RASL11A, RASL12, RASSF10, RASSF4, RASSF7, RASSF9, RBBP6, RBM12, RBM15, RBM20, RBM3, RBM43, RBM44, RBPMS2, RCL1, RCN1, RCOR2, RDH13, RDH16, REC8, REEP2, REL, RELT, REM2, REPS2, REST, RFPL2, RFXAP, RGCC, RGL1, RGN, RGS12, RGS14, RGS22, RGS5, RGS9BP, RHBDD2, RHBDL1, RHCG, RHO, RHOB, RHOBTB1, RHOBTB2, RHOH, RHPN2, RIBC2, RIC1, RIGI, RIMKLA, RIMS3, RNF168, RNF169, RNF182, RNF183, RNF19A, RNF227, RNF32, RNF43, RORB, RPE65, RPL22L1, RPL26L1, RPP38, RPRD2, RPS28, RPS6KA2, RPUSD4, RRAD, RRH, RRM2, RRP1, RSAD2, RSPH1, RSPH14, RSPH4A, RSPH6A, RTL10, RTL6, RTN4RL1, RUNDC3A, RUSC2, RWDD2A, S100A14, S100A5, S100P, S1PR5, SACK1E, SACK1G, SALL1, SALL2, SAMD9, SAMD9L, SAMHD1, SAMSN1, SAXO2, SBSN, SCAF8, SCARB2, SCARF1, SCLY, SCN4A, SCO2, SCUBE2, SDC4, SDCBP2, SDR42E1, SDS, SDSL, SEC11C, SEC24B, SEC24D, SEC61A1, SEC61G, SECTM1, SELENOF, SELENOP, SELPLG, SEMA3D, SEMA7A, SERINC4, SERPINA6, SERPINB7, SERPINC1, SERPINE1, SERPINF1, SERPING1, SERPINI1, SERTAD2, SERTAD4, SETD6, SFRP4, SFRP5, SGPL1, SGSM1, SGTB, SH2D3A, SH3BGR, SH3PXD2A, SH3PXD2B, SH3RF1, SHANK1, SHB, SHF, SHFL, SHOC2, SHROOM2, SHROOM3, SIM1, SINHCAF, SIPA1, SIRPB1, SIRT1, SKOR1, SLAIN1, SLAMF7, SLC14A1, SLC15A2, SLC16A10, SLC16A13, SLC16A14, SLC16A6, SLC16A9, SLC17A8, SLC17A9, SLC1A4, SLC1A5, SLC22A1, SLC22A4, SLC25A21, SLC25A34, SLC25A45, SLC26A4, SLC26A9, SLC27A3, SLC28A2, SLC29A2, SLC2A5, SLC2A9, SLC30A3, SLC34A3, SLC35B1, SLC35E4, SLC38A11, SLC38A5, SLC39A2, SLC39A5, SLC3A2, SLC40A1, SLC44A4, SLC45A2, SLC47A2, SLC4A5, SLC51B, SLC5A5, SLC6A12, SLC6A13, SLC6A17, SLC6A3, SLC6A4, SLC6A9, SLC7A5, SLC7A9, SLC8A2, SLC9A5, SLCO1C1, SLCO2B1, SLITRK6, SLN, SLPI, SMAD5, SMARCA4, SMCR8, SMIM10L2B, SMIM17, SMIM5, SMTN, SNAI1, SNN, SNX11, SNX21, SNX33, SOAT2, SOCS1, SOCS3, SOCS5, SOCS6, SORBS2, SOST, SOWAHB, SOX13, SOX15, SOX18, SOX30, SOX4, SOX8, SOX9, SP100, SP110, SP140L, SP3, SP6, SP7, SP9, SPACDR, SPARC, SPATA1, SPATA2L, SPATA32, SPATA7, SPDYA, SPDYE21, SPECC1L, SPEF1, SPIB, SPICE1, SPMIP1, SPMIP10, SPMIP5, SPMIP6, SPOCK1, SPOCK2, SPRED1, SPRED2, SPRY1, SPRY2, SPSB1, SPSB2, SPTBN5, SRFBP1, SRGAP1, SRGN, SRMS, SRRM3, SSR2, SSTR5, ST14, STAB1, STAC3, STARD13, STARD9, STAT1, STAT2, STAT4, STC1, STC2, STING1, STK17A, STK17B, STOM, STPG1, STRIP1, STS, STX19, STX3, STX6, SULT2B1, SUSD2, SUSD5, SV2A, SWSAP1, SYBU, SYCE2, SYCE3, SYCP3, SYK, SYN1, SYNE3, SYNPO, SYPL2, SYT5, TAC3, TACR1, TADA1, TAF7L, TAGLN, TAL2, TANC1, TAP1, TAP2, TAPBPL, TBC1D10A, TBC1D20, TBC1D25, TBC1D30, TBC1D8, TBR1, TBX1, TBX10, TBX18, TCAF2, TCAP, TCF24, TCIM, TCN1, TDO2, TDRD12, TDRD7, TEAD2, TEAD3, TEC, TECTA, TEDC1, TEK, TENM3, TENT5C, TERB1, TESMIN, TET1, TEX19, TEX29, TFAP2C, TFEC, TFF1, TGFBR2, TGIF1, TGM1, TGM2, TGM3, THAP2, THBS4, THEMIS2, THRB, THUMPD1, TICRR, TIFA, TIGD1, TIGD2, TIGD3, TIGD5, TIGD6, TIMM10B, TIMM29, TIMP1, TIMP3, TINCR, TIPE1, TLE3, TLK2, TLL2, TLNRD1, TLR10, TLR3, TLX2, TM6SF1, TMBIM6, TMC6, TMC8, TMCC2, TMCO1, TMED10, TMED2, TMED6, TMED9, TMEFF2, TMEM102, TMEM121, TMEM121B, TMEM139, TMEM140, TMEM151B, TMEM177, TMEM178A, TMEM200B, TMEM225B, TMEM229B, TMEM240, TMEM25, TMEM255B, TMEM267, TMEM31, TMEM37, TMEM45A, TMEM52, TMEM59L, TMEM81, TMT1A, TMX2, TNF, TNFAIP3, TNFRSF10D, TNFRSF11A, TNFRSF9, TNFSF10, TNFSF13B, TNFSF14, TNFSF4, TNFSF9, TNIK, TNK1, TNN, TNNC1, TNS1, TNS2, TNS4, TOB2, TOGARAM2, TOMM40L, TOPORS, TOX2, TOX3, TP53AIP1, TP53BP2, TP53INP1, TP53RK, TPH1, TPRG1, TRAF4, TRAF5, TRAF6, TRAM1L1, TRANK1, TRAPPC14, TRIM14, TRIM21, TRIM22, TRIM25, TRIM26, TRIM29, TRIM32, TRIM35, TRIM36, TRIM38, TRIM40, TRIM47, TRIM5, TRIM52, TRIM55, TRIM59, TRIM62, TRIM67, TRIM69, TRIM8, TRIML2, TRPC5OS, TRPM8, TSC22D1, TSC22D2, TSEN15, TSHZ3, TSLIG2, TSPAN1, TSPAN12, TSPAN14, TSPOAP1, TSTD1, TTC9B, TTLL4, TTYH2, TUBAL3, TUBB4A, TUG1, TXK, TYMP, TYW2, UBA7, UBE2L6, UBN1, UBOX5, UBQLNL, UBTD1, UBXN8, UCP3, UGT1A1, UGT2A3, UGT2B11, UGT2B28, UGT2B7, ULBP1, ULBP2, UMPS, UNC5B, UNC93B1, UPK1B, UPK2, UPK3B, URB2, USP18, USP2, USP35, USP51, USP53, USP6, UTP15, UTP3, VASN, VASP, VDR, VEGFD, VHL, VHLL, VILL, VIPR1, VLDLR, VPS18, VPS37B, VPS37D, VSX1, VTCN1, VTN, VWA3A, VWA5B2, VXN, WARS1, WAS, WASL, WDCP, WDR5B, WDR88, WFIKKN1, WFIKKN2, WNK4, WNT9A, WWC1, XAF1, XKRX, XPOT, YARS1, YOD1, YPEL2, YPEL3, YPEL4, ZAR1L, ZBED4, ZBP1, ZBTB10, ZBTB17, ZBTB3, ZBTB39, ZBTB45, ZBTB46, ZBTB47, ZC2HC1C, ZC3H10, ZC3H11D, ZC3H12C, ZC3H12D, ZC3HAV1, ZCCHC12, ZCCHC24, ZFAND5, ZFP2, ZFP28, ZFP3, ZFTA, ZFYVE1, ZHX2, ZHX3, ZIC2, ZMYM5, ZMYND10, ZMYND15, ZNF107, ZNF112, ZNF117, ZNF142, ZNF16, ZNF17, ZNF189, ZNF197, ZNF232, ZNF250, ZNF254, ZNF281, ZNF282, ZNF283, ZNF292, ZNF304, ZNF319, ZNF324B, ZNF33B, ZNF346, ZNF35, ZNF354B, ZNF365, ZNF385C, ZNF394, ZNF398, ZNF404, ZNF425, ZNF436, ZNF443, ZNF445, ZNF446, ZNF48, ZNF484, ZNF500, ZNF501, ZNF518B, ZNF526, ZNF527, ZNF547, ZNF552, ZNF562, ZNF581, ZNF584, ZNF585B, ZNF586, ZNF596, ZNF607, ZNF609, ZNF613, ZNF622, ZNF623, ZNF628, ZNF629, ZNF639, ZNF641, ZNF646, ZNF671, ZNF672, ZNF680, ZNF687, ZNF691, ZNF696, ZNF697, ZNF70, ZNF703, ZNF708, ZNF71, ZNF710, ZNF724, ZNF740, ZNF764, ZNF765, ZNF772, ZNF774, ZNF778, ZNF784, ZNF786, ZNF792, ZNF800, ZNF830, ZNF843, ZNF880, ZNF891, ZNF892, ZNFX1, ZNHIT2, ZRANB1, ZSCAN20, ZSCAN21, ZSCAN26, ZSCAN5B, ZSCAN9, ZSWIM1, ZSWIM4, ZUP1, ZXDA, ZXDB, ZYG11A

Column: elife-55500-supp1.xlsx-DE_shHNRNPK-ensembl_gene_id
Genes (1450): A1CF, AASS, ABAT, ABCA3, ABCB1, ABCB6, ABTB3, ACKR3, ACOX3, ADAM19, ADAM21, ADAM28, ADAMTS1, ADAMTS16, ADAMTS8, ADAMTS9, ADAMTSL3, ADAT3, ADCY7, ADGRA2, ADGRE2, ADGRG1, ADGRL2, ADM, ADM2, ADPRH, ADRA2A, ADSS1, AFAP1L2, AFG1L, AGPAT4, AGTR1, AIFM3, AK5, AK7, AK8, AKAP19, AKAP8L, AKT3, ALDH1L1, ALDH3A1, ALDH3B1, ALDH8A1, ALOXE3, ALS2CL, AMH, AMOT, ANG, ANGPTL6, ANK1, ANK2, ANKFN1, ANKLE1, ANKRD2, ANKRD30A, ANKRD31, ANKS4B, ANO1, ANO7, ANXA9, AOC2, AOC3, AOX1, AP1S2, AP3B2, APC2, APOC1, APOD, APOE, AQP7, ARAP2, ARC, ARFGEF3, ARG2, ARHGAP31, ARHGAP4, ARHGAP8, ARHGDIB, ARHGDIG, ARHGEF17, ARL4C, ARL6IP6, ARMC12, ARNT2, ARPIN, ARRDC4, ARSJ, ASAP2, ASGR1, ASH2L, ATF3, ATG9B, ATP10D, ATP12A, ATP1A3, ATP1B2, ATP2C2, ATP5F1D, ATP6V0A1, ATP6V0A4, ATP6V1G2, ATP8A1, AURKC, AUTS2, AVIL, AXIN2, AZGP1, B3GALT5, B3GAT2, BAAT, BAG1, BARX1, BATF3, BBOF1, BCL2A1, BCL2L11, BCO2, BDKRB2, BEAN1, BEST1, BET1L, BEX2, BICDL1, BICRAL, BIN2, BMAL2, BMERB1, BMP6, BMP8B, BMPER, BOC, BORCS8, BPIFB1, BRD3OS, BRICD5, BST2, BTBD16, BTBD2, BTG4, C11orf86, C14orf132, C17orf107, C2, C20orf203, C2orf15, C2orf66, C3orf80, C4BPA, C5AR1, C5AR2, C8G, C9orf153, CA13, CACNA1B, CACNA1G, CACNA1H, CACNB2, CACNG4, CACNG6, CADM2, CALCB, CALCRL, CALHM2, CALHM5, CAMK1D, CAMKK1, CARD11, CARF, CARMIL3, CARNMT1, CASS4, CAV2, CAVIN3, CAVIN4, CBFA2T3, CBLN2, CCBE1, CCDC144A, CCDC146, CCDC154, CCDC159, CCDC17, CCDC38, CCDC68, CCDC80, CCDC88B, CCDC92, CCER2, CCL2, CCL20, CCN2, CCN5, CCP110, CCR7, CD14, CD33, CD40, CD55, CD6, CD72, CD8A, CDA, CDC42EP3, CDC42EP5, CDCP1, CDH10, CDH19, CDH2, CDH26, CDH4, CDH6, CDK19, CDK6, CDKN1A, CEACAM1, CEACAM19, CEL, CELSR1, CELSR2, CEMIP, CENPT, CEP19, CERKL, CES3, CFAP44, CFAP45, CFAP54, CFAP65, CFAP69, CFAP91, CFHR1, CFHR3, CFI, CGN, CHAC1, CHD5, CHGA, CHL1, CHRNE, CHST9, CIDEB, CIDEC, CILP2, CIMIP2B, CITED1, CITED2, CKLF, CKMT1A, CKMT1B, CLCN5, CLDN7, CLN6, CLPSL2, CLRN3, CLTCL1, CLU, CLVS1, CLYBL, CMTM1, CMYA5, CNIH3, CNKSR1, CNKSR2, CNR1, CNTN1, CNTNAP2, COL11A1, COL15A1, COL18A1, COL20A1, COL21A1, COL22A1, COL4A1, COL5A1, COL5A3, COL7A1, COLEC11, COLQ, CORO2B, COXFA4L3, CPA4, CPE, CPNE2, CPO, CPSF4L, CRABP1, CRACD, CRB1, CREG2, CRIP2, CRISP3, CRLF1, CRMP1, CRYAB, CSDC2, CSMD1, CSTA, CTCFL, CTDSPL, CTH, CTNNBIP1, CTXN1, CUBN, CXXC5, CYP1A1, CYP24A1, CYP27C1, CYP2E1, CYP2U1, CYP39A1, CYP4F12, CYP4F2, CYP4F3, DACT1, DACT3, DBNDD2, DCAF10, DCAKD, DCBLD1, DCC, DCTN1, DDIT3, DENND2A, DENND5A, DEPP1, DES, DGAT2, DGKH, DGKQ, DHCR24, DIP2C, DKK1, DLL1, DLX2, DMKN, DMRTA2, DNAH10, DNAH5, DNAH6, DNAJB13, DNASE1L2, DOC2B, DOCK10, DOCK11, DOCK2, DOCK3, DOCK8, DOCK9, DOK5, DOP1B, DPYSL3, DPYSL5, DQX1, DRC3, DRD1, DSCAML1, DUSP8, DYNC2H1, ECE1, ECEL1, ECM1, EDAR, EDARADD, EDEM1, EDN2, EFCAB6, EFEMP2, EFNB2, EFNB3, EFR3B, EGF, EGFR, EHF, EID3, EIF1AY, EIF4A1, ELAVL3, ELFN2, ELOVL3, ELOVL4, EMB, EMC7, EMID1, EMILIN1, EML1, EML5, EML6, ENGASE, ENHO, ENO2, ENO4, ENOX1, ENPEP, ENPP4, ENTPD1, ENTPD8, EPCAM, EPHA4, EPHA7, EPHB2, EPS8L3, ERFE, ERICH4, ERMAP, ESAM, ESPN, ESRRB, ESYT3, ETNPPL, ETS2, EVA1A, EVA1C, EVC, EXD1, EXOC3L4, F11R, F2, F2RL2, F7, FA2H, FAAH, FABP6, FAM131B, FAM167A, FAM194C, FAM209A, FAM209B, FAM86B1, FAM90A1, FANK1, FAT3, FBLN7, FBN2, FBXL7, FBXO2, FBXO32, FBXO4, FBXO43, FBXW10, FCMR, FDX1, FES, FEZ1, FFAR4, FGA, FGB, FGD3, FGFR2, FGG, FHIT, FHOD3, FLRT2, FMN2, FMNL2, FMO4, FN1, FOLR1, FOS, FOXD4, FOXH1, FOXL1, FOXO6, FOXP2, FOXS1, FPGT-TNNI3K, FRAS1, FRMD5, FRMD6, FRMPD1, FRMPD4, FRRS1, FSCN2, FST, FSTL4, FUOM, FUT1, FXYD6, FYB1, FZD4, GABARAPL1, GABRA3, GABRD, GALNS, GALNT13, GALNT16, GALNT18, GALNT9, GALNTL6, GBGT1, GBP2, GBP3, GCAT, GCKR, GDA, GFRA1, GIPR, GJA1, GJC3, GLI2, GLI4, GLIPR2, GLMP, GLP2R, GLTPD2, GLUD1, GLUD2, GLYCTK, GNAZ, GNG4, GNRH2, GOLGA8H, GP6, GPD1, GPM6A, GPNMB, GPR132, GPR156, GPR161, GPR176, GPR27, GPR35, GPT, GPX3, GRAMD1C, GRB10, GREB1, GREM1, GRIK2, GRIK4, GRIK5, GRIN3B, GRK5, GRTP1, GSC, GSDMC, GSTA1, GSTA2, GSTO2, GUCA1B, GUCY1B1, GUCY2D, H1-2, H2BC12, H4C8, H6PD, HAO1, HAS2, HAVCR1, HBE1, HBEGF, HDAC9, HES7, HGD, HHIP, HHIPL2, HHLA2, HIP1, HLA-B, HLA-DMA, HLA-DPA1, HLA-F, HLX, HMG20B, HMGA2, HMGCL, HMGCS1, HMOX1, HNMT, HNRNPK, HOXA11, HOXA2, HOXD1, HPCAL4, HPD, HPGD, HPSE, HPX, HR, HRCT1, HS3ST1, HS6ST2, HSD17B11, HSD17B14, HSD17B3, HSPA12A, HSPA6, HSPG2, HTRA3, HUNK, HYAL1, HYI, ICA1L, IDNK, IFI27, IFI35, IFI6, IFIT1, IFITM1, IFT88, IGDCC4, IGFBP1, IGFBP3, IGFBP5, IGFBP7, IGFL1, IGIP, IGSF11, IGSF9, IL11, IL12A, IL17RD, IL1B, IL1R2, IL21R, IL23R, IL32, IL4I1, IMPACT, INHA, INHBE, INPP4B, INPP5A, INSL4, IPO8, IQCH, IRF7, IRS1, ISG15, ISG20, ITGA1, ITGA11, ITGA2, ITGA7, ITGB1BP2, ITGB2, ITGB4, ITGB6, ITGB8, ITM2A, ITPR3, IVNS1ABP, JPH3, JUNB, KANK3, KANK4, KCNB1, KCNC3, KCND1, KCNE3, KCNH1, KCNIP2, KCNJ6, KCNK5, KCNK9, KCNMA1, KCNN4, KCNQ1, KCNQ4, KCNQ5, KCNS3, KHDRBS3, KIAA0825, KIAA1549L, KIAA1958, KIF1A, KIF5C, KIRREL1, KIRREL2, KIRREL3, KISS1, KLB, KLC3, KLF12, KLF2, KLF7, KLHDC1, KLHDC8A, KLHDC9, KLHL13, KLHL30, KLHL4, KLK10, KLK14, KLK2, KLLN, KLRC2, KMO, KREMEN1, KRT80, KRTAP4-1, KSR2, L1CAM, LAMB3, LAMC2, LARGE1, LAT2, LAYN, LBH, LCN2, LCP1, LDLRAD1, LDLRAD4, LFNG, LGALS3BP, LGALS4, LGALS9, LGR6, LHX4, LHX6, LHX8, LIAT1, LIMA1, LIMS2, LMO1, LOXL2, LOXL3, LOXL4, LPAR5, LPIN2, LRAT, LRATD2, LRGUK, LRP4, LRRC66, LRRC73, LRRC8C, LRRIQ1, LSAMP, LTB4R, LY9, LYPD1, LYPD6, MADCAM1, MAF, MAGEA6, MAGEB6, MAGEH1, MAJIN, MAL2, MAML1, MAMSTR, MAOB, MAP1LC3B2, MAP1LC3C, MAP6D1, MARCHF10, MARCHF4, MASP2, MAT1A, MATN2, MATN4, MB21D2, MBLAC1, MCAM, MCF2, MDGA1, MDH1B, MECOM, MEGF6, MESP2, MEST, MEX3D, MFNG, MFSD2A, MGAM, MGST2, MICAL2, MICU3, MITF, MMP11, MMP14, MMP2, MMP24OS, MMP9, MMRN2, MOGAT3, MORC4, MPP7, MPZ, MPZL2, MPZL3, MRAP2, MROH1, MROH2A, MRPL38, MT1X, MT2A, MTSS1, MTTP, MTURN, MUC12, MUC13, MUC2, MUC5AC, MUC5B, MYB, MYBL1, MYBPC3, MYH3, MYH7B, MYLK2, MYO1A, MYO5C, MYO7B, MYOCD, MYOM3, MYOZ3, N4BP2L1, NALCN, NALF2, NAPSA, NAV1, NAV2, NAV3, NAXE, NCF2, NCKAP1L, NCKAP5, NDE1, NDUFAF1, NECAB2, NECTIN4, NEK11, NES, NEU1, NEU4, NEURL1B, NFASC, NFATC2, NFATC4, NFE2, NFKBIZ, NGEF, NGFR, NHERF2, NHERF4, NHS, NIBAN1, NID1, NID2, NIPAL4, NKAIN4, NKX1-2, NKX3-2, NLGN3, NLGN4Y, NLRP4, NOS1, NOS2, NPAS2, NPHS1, NPIPB9, NPR2, NPR3, NPTX1, NPY2R, NPY4R, NR4A3, NRCAM, NRG4, NRN1, NRP2, NRXN3, NT5E, NT5M, NTF4, NTN1, NTRK1, NTRK3, NUAK1, NUDT2, NUDT9, NUTM2D, NXNL2, OCA2, ODAD4, ODAPH, ONECUT1, OPHN1, OPN3, ORM1, OSCP1, OTULINL, OVGP1, OVOL2, OXCT1, P2RX6, P2RY11, P4HA3, P4HTM, PACS1, PACSIN1, PADI1, PADI2, PAG1, PAPLN, PAQR4, PAQR5, PAQR6, PARD6A, PATL1, PATL2, PAX2, PCDH10, PCDH17, PCDHA1, PCDHA5, PCDHB13, PCDHB14, PCDHB5, PCDHB8, PCDHGA1, PCDHGA2, PCDHGA4, PCED1B, PCOLCE2, PCYOX1L, PDE1A, PDE1B, PDE1C, PDE4C, PDE5A, PDE8B, PDGFB, PDX1, PDZK1IP1, PEAR1, PF4, PFKFB3, PGF, PGM2L1, PGM5, PHOSPHO1, PI15, PI3, PIANP, PIP, PIPOX, PKD2, PKDCC, PKN2, PLA1A, PLA2G4C, PLA2G6, PLAAT5, PLAC1, PLBD1, PLCXD3, PLD5, PLEKHA4, PLEKHA7, PLPPR1, PLSCR4, PLXDC1, PLXNA3, PLXNA4, PLXND1, PMEPA1, PNCK, PNPLA2, PODXL, POM121L2, POU2AF1, PPIF, PPIL6, PPP1R14D, PPP1R16B, PPP1R1C, PPT2, PRDM1, PRDM16, PRDM6, PREX1, PRICKLE1, PRKCD, PRKCG, PROCR, PRODH2, PROM2, PRR15, PRR15L, PRR22, PRR29, PRR5L, PRRT1, PRRT4, PRRX2, PRSS12, PRSS27, PRSS35, PRUNE2, PSG5, PSIP1, PSORS1C1, PTGER4, PTHLH, PTPN13, PTPRD, PXDN, PYCARD, PYGO1, QKI, QPRT, R3HDML, RAB17, RAB27B, RAB3B, RAB42, RAB9B, RABGGTB, RADIL, RADX, RAI14, RAPGEF3, RAPSN, RASA2, RASAL1, RASD2, RASEF, RASGRF2, RASGRP1, RASGRP2, RASL10A, RASSF10, RASSF2, RCC1, RDH12, RDH16, REPS2, RERG, RET, RFTN1, RGL1, RGS16, RGS5, RGS9, RHBDL2, RHBDL3, RHOB, RHOBTB2, RHOV, RIBC2, RIC8A, RILP, RIMS4, RIPOR3, RLN1, RLN2, RNASE4, RNASEK, RNF112, RNF128, RNF182, RNF208, RNF212, ROBO1, ROBO3, ROPN1L, ROR1, RP1L1, RPL21, RPS10, RPS26, RPS4Y1, RPS6KA5, RPS6KL1, RTEL1, RTL10, RTL5, RTL9, RTN4RL1, RUNDC3A, RXFP4, S100A3, S1PR3, SALL1, SAMD11, SAMD15, SAMD5, SAMD9L, SARDH, SBK2, SC5D, SCARF1, SCART1, SCEL, SCIN, SCN1B, SCN3A, SCN5A, SCNN1B, SDK1, SDR16C5, SDR9C7, SDS, SDSL, SEC16B, SECTM1, SELENOP, SELL, SEMA3C, SEMA3G, SEMA6C, SEMA7A, SERPINB7, SERPINE1, SERPINE2, SERPINF1, SERPING1, SERPINI1, SERTAD1, SERTAD4, SESN2, SESN3, SETBP1, SFRP1, SFRP5, SFXN3, SGCB, SGK2, SGSM1, SH2D2A, SH2D4B, SH3BGR, SH3TC2, SHANK1, SHBG, SHC2, SHISAL1, SIDT1, SIL1, SIM2, SIRPA, SIRT4, SKIL, SLAIN1, SLC10A4, SLC13A5, SLC16A10, SLC16A12, SLC16A3, SLC16A7, SLC16A9, SLC18A2, SLC19A3, SLC1A2, SLC1A5, SLC22A1, SLC22A11, SLC23A3, SLC25A21, SLC25A27, SLC25A36, SLC25A41, SLC26A4, SLC26A7, SLC27A3, SLC28A2, SLC2A14, SLC2A4, SLC33A2, SLC35D1, SLC35F3, SLC37A2, SLC39A5, SLC4A5, SLC50A1, SLC51B, SLC52A1, SLC52A3, SLC5A10, SLC5A2, SLC5A9, SLC6A13, SLC6A6, SLC7A7, SLC8A1, SLC8A2, SLC9A9, SLCO4C1, SLFN5, SLIT3, SLITRK6, SLN, SLPI, SMAD7, SMAD9, SMCHD1, SMIM19, SMIM5, SMKR1, SMLR1, SMPD1, SNAP25, SNED1, SNX15, SOBP, SORCS2, SOX30, SOX7, SP140L, SPA17, SPAG4, SPARC, SPATA33, SPDEF, SPHK1, SPIB, SPINT1, SPMIP6, SPOCD1, SPOCK1, SPOCK3, SPON2, SPRY1, SPTB, SPTBN4, SPTBN5, SPTLC3, SRD5A1, SRGAP2C, SRGN, SRR, SRRM5, SSC5D, SSUH2, ST14, ST3GAL6, ST6GAL2, ST6GALNAC2, STAC, STAC2, STAC3, STEAP1B, STING1, STK26, STK32A, STK38L, STRC, STX11, STX2, STYK1, SUCNR1, SULF2, SULT1A1, SULT1C2, SYNC, SYNDIG1, SYNE3, SYNJ2, SYNPO2, SYT13, SYT15, SYT5, SYTL5, TAC3, TAMALIN, TAS2R5, TBC1D19, TBC1D26, TBX19, TBX3, TCEAL3, TCF4, TCF7, TCIM, TCN1, TCN2, TECTA, TEKT3, TEKTIP1, TENM3, TENT5B, TESC, TEX22, TFB1M, TFEC, TFF1, TGFB2, THBD, THBS4, THSD4, THY1, TIMP2, TIMP3, TJP3, TLR3, TLR5, TLX2, TM4SF20, TM4SF5, TM6SF2, TMC5, TMEFF2, TMEM132A, TMEM139, TMEM145, TMEM158, TMEM175, TMEM178A, TMEM205, TMEM222, TMEM225B, TMEM229B, TMEM234, TMEM266, TMEM37, TMEM45A, TMEM45B, TMEM61, TMEM63C, TMEM82, TMOD1, TMT1A, TMT1B, TNFAIP6, TNFAIP8, TNFRSF1B, TNFRSF9, TNFSF15, TNFSF9, TNNC1, TNS4, TOGARAM1, TOX3, TP63, TPBG, TPM1, TPPP, TPPP3, TRAM1, TRAM1L1, TRANK1, TRAPPC5, TREX2, TRIB3, TRIM10, TRIM15, TRIM29, TRIM31, TRIM40, TRIML2, TRIO, TRIP13, TRPA1, TRPC1, TRPC6, TRPM2, TRPM6, TRPS1, TRPV3, TSACC, TSHZ3, TSPAN2, TSPAN5, TSPAN8, TSPYL2, TST, TTLL5, TTR, TUBAL3, TUBB3, TWIST1, TXNDC16, TYMP, TYRO3, UBC, UBXN10, UCP3, UGT1A6, UGT1A7, UGT2B11, UGT2B15, ULBP1, ULBP2, UNC5A, UNC5C, UPB1, UPK1A, UPK3B, UQCRFS1, USP1, USP2, USP51, VAMP1, VAMP8, VARS1, VASH2, VAV2, VAX1, VCAN, VEGFC, VGLL3, VIL1, VMO1, VSIR, VSTM2L, VTN, VWCE, WDR18, WDR97, WIPF1, WNK3, WNK4, WNT10B, WNT3A, WNT5A, WNT5B, WNT6, WNT9A, WT1, WWC3, XBP1, XPC, XYLT1, YBX2, YRDC, ZAP70, ZBED2, ZBED6, ZBED8, ZBTB12, ZDHHC11B, ZEB2, ZFP36, ZFP36L1, ZGPAT, ZMAT4, ZMYND15, ZNF155, ZNF233, ZNF276, ZNF358, ZNF365, ZNF385C, ZNF391, ZNF469, ZNF544, ZNF582, ZNF583, ZNF585A, ZNF616, ZNF692, ZNF700, ZNF714, ZNF718, ZNF724, ZNF853, ZNF860, ZNRD2
